Paper: PMC3849634
Source: Rummagene, which extracts columns of genes from supplementary tables. Genes are given as human symbols even where the study used another organism, and not in the table's order.

Column: srep03416.nxml--Symbol
Caption: included those encoding ion channels, plasma membrane transporters (Table 1), pro-inflammatory mediators, and proto-oncogenes (**Table 2**)  Top functional genes in Caco-2 cells associated with host-bacterial interactionSymbolCXCL1CXCL2CXCL3GADD45BJUNMED17MYL12APPIARCAN1SOD2GTF2A2TNFAIP3TRIM25HGDFOSFARSBCDK5R1CNOT7HDAC4HIPK2GNASKLF4USP42VAPAMED13NFICSKISYNJ2ACVR1BIL1AIGF1RTRAF3ADRB1TNS1BTG2MAVSCCL20IL8EIF3BSOS1HSD3B1NOC2LELAVL1TLK1RDH13SLC7A1HIST1H1EHS3ST1
Genes (15): SLC22A11, KCNJ2, KCNC4, SLC20A1, GRIN2D, SLC10A4, SLC7A1, TRPV1, SLC39A14, ABCC3, STXBP3, SLC2A10, CACNA1D, SLC5A3, CLCN4

Column: srep03416.nxml--Unnamed_0
Genes (48): SLC7A1, PPIA, USP42, IL1A, RDH13, FOS, MED13, FARSB, SOD2, CDK5R1, HDAC4, CCL20, SKI, HIPK2, MYL12A, HGD, CXCL3, TNS1, NFIC, MED17, KLF4, CXCL8, BTG2, RCAN1, ADRB1, GTF2A2, HSD3B1, ELAVL1, VAPA, GADD45B, TRAF3, IGF1R, NOC2L, MAVS, CNOT7, JUN, SYNJ2, CXCL1, EIF3B, SOS1, ACVR1B, HS3ST1, CXCL2, TRIM25, H1-4, GNAS, TNFAIP3, TLK1
